Paper: PMC5762538
Source: Rummagene, which extracts columns of genes from supplementary tables. Genes are given as human symbols even where the study used another organism, and not in the table's order.

Column: oncotarget-08-112647.nxml--A549_3D_vs_2D_culture
Caption: or down-regulated in one of the cell lines. We confirmed up-regulation of F5 and TM**4**  Sequences of primer pairs for qPCR analysisIGF1CA9F5TM4SF418SRNA*
Genes (30): ADH6, AGR3, AQP3, BPIFA1, BPIFB1, C9orf152, CATSPERB, CDCP1, CEACAM5, CEACAM6, CFB, CST1, F5, FCGBP, FER1L6, GDA, GREM1, GRHL3, IL33, ITIH2, KCNJ2, LAMA4, LOXL2, LYZ, NIBAN1, NOX1, TCN1, TM4SF4, TSPAN1, UGT2B15

Column: oncotarget-08-112647.nxml--Unnamed_3
Caption: or down-regulated in one of the cell lines. We confirmed up-regulation of F5 and TM**4**  Sequences of primer pairs for qPCR analysisIGF1CA9F5TM4SF418SRNA*
Genes (27): ADCY8, ADGRG1, ARHGAP28, ASS1, CD96, CLEC1A, CMKLR1, COLEC12, GALNT3, IGF1, LMO3, MAP7D2, MLPH, MRGPRX3, OCLN, OR4A16, PCDH17, RIMS1, SLC6A20, SPP1, SPX, ST8SIA1, STON2, SULF1, TENM2, TMT1A, TPD52L1

Column: oncotarget-08-112647.nxml--Unnamed_0
Caption: or down-regulated in one of the cell lines. We confirmed up-regulation of F5 and TM**4**  Sequences of primer pairs for qPCR analysisIGF1CA9F5TM4SF418SRNA*
Genes (18): AZGP1, CDC20, CEACAM1, CENPI, CRACR2A, FHOD3, FOXM1, GPNMB, GRIN2B, HAS2, JAG1, NIBAN1, PDE3A, PKDCC, RBM24, TNS1, UNC13A, ZEB2
